Paper: PMC12343787
Source: Rummagene, which extracts columns of genes from supplementary tables. Genes are given as human symbols even where the study used another organism, and not in the table's order.

Column: 41598_2025_15525_MOESM2_ESM.xlsx-Table_S3-Unnamed_2; 41598_2025_15525_MOESM2_ESM.xlsx-Table_S6-Unnamed_8
Genes (12): NPC1L1 ACLY ABCG8 PCSK9 ANGPTL3 CETP PPARA APOC3 LPL HMGCR ABCG5 APOB
